Paper: PMC9792841
Gene lists read by software from the paper's tables and supplementary files (Rummagene). Names were converted to human gene symbols, whatever the organism studied; row order is not kept.

Column: fmolb-09-1102735.nxml--TF
Caption: Using ChIP-seq datasets, we also discovered transcription factors that may posttranscriptionally modulate FGRs expression (**Table 3**)  Regulation of FGRs expression by transcription factors identified using Chip-Seq data_StartTFAP4SP1TFAP2CMYCNFYAFOXP1HSF1TP63
Genes (8): FOXP1, HSF1, MYC, NFYA, SP1, TFAP2C, TFAP4, TP63
